Paper: PMC10930870
Source: Rummagene, which extracts columns of genes from supplementary tables. Genes are given as human symbols even where the study used another organism, and not in the table's order.

Column: cells-13-00407.nxml-Table_1-Target_Gene
Genes (6): IL6, IRAK4, IRF7, SARM1, TICAM1, TNF
